Paper: PMC5179108
Gene lists read by software from the paper's tables and supplementary files (Rummagene). Names were converted to human gene symbols, whatever the organism studied; row order is not kept.

Column: pone.0168966.s005.xls-Hoja1-Unnamed_0
Caption: Criteria used to classify pathogenic variants according ACMG guidelines.(XLS)  Click here for additional data file
Genes (26): ABCA4, BBS2, CEP250, CEP290, CEP78, CERKL, CFAP410, CNGA3, CNGB1, CNGB3, CRB1, CRX, EYS, GUCY2D, NRL, OPA1, PCARE, PDE6B, PHYH, PRPF31, ROM1, RPGR, SCLT1, SEMA6B, UNC119, USH2A
